Paper: PMC6889930
Gene lists read by software from the paper's tables and supplementary files (Rummagene). Names were converted to human gene symbols, whatever the organism studied; row order is not kept.

Column: ijmm-45-01-0210.nxml--Gene
Caption: 95°C for 5 sec and 60°C for 30 sec. The primers are listed in **Table I**  Primer sequences for reverse transcription-quantitative PCRForwardHDAC1HDAC2HDAC3HDAC4HDAC5HDAC6HDAC7HDAC8HDAC9HDAC10HDAC11GADPH
Genes (11): HDAC1 HDAC3 HDAC4 HDAC11 HDAC7 HDAC6 HDAC2 HDAC8 HDAC9 HDAC10 HDAC5
